Paper: PMC1713240
Source: Rummagene, which extracts columns of genes from supplementary tables. Genes are given as human symbols even where the study used another organism, and not in the table's order.

Column: 1471-2334-6-175.nxml--Gene_symbol
Caption: The Feature Extraction software identified **1**  Significant genes with mean fold changes1 of at least ± 2.50 as given by microarray2IFI27HPIFI44MS4A4AMMP9HBZDNAPTP6HBDHBE1OAS3FCGR1ASTXBP2EPSTI1EIF2AK2ERAFMARCOBPGMNQO2IFI44LG1P2GALNT14CLULUGPR78DRD4PRB3HLA-DRB4HBA1HLA-DQA1CLC
Genes (30): EPSTI1 IFI27 HLA-DRB4 CLU CLC HP DRD4 IFI44L MS4A4A MMP9 GPR78 HLA-DQA1 OAS3 AHSP HBA1 HBZ BPGM STXBP2 HBE1 EIF2AK2 FCGR1A HBD BCAM SPATS2L NQO2 IFI44 PRB3 GALNT14 MARCO ISG15
